Source: Rummagene, which extracts columns of genes from supplementary tables. Genes are given as human symbols even where the study used another organism, and not in the table's order.

Genes (957): MRPS18B MTCH2 STXBP1 DGUOK PLPBP NFU1 NDUFAF3 MRPL4 PTPMT1 ABHD11 MGME1 BPNT1 GSTP1 SPTLC2 VDAC1 RDH14 ATP5PD MTARC1 TIMM9 CNP AKAP1 CHCHD3 MRPS26 HSP90AA1 GSTK1 DLST FUNDC2 OXLD1 MRPL24 GPX1 DTYMK EARS2 PTRH1 TIMM10 HSPA8 MRPL44 NUDT19 BAG2 PUS1 MRPL45 MCCC1 SARS2 MAOA RPN1 MPST ATAD3A SDHA HACL2 MFF COA1 NADK2 MRPS22 SRC UQCRB RPL10 NDUFAF1 FDPS HSP90AB1 NME4 NDUFS2 PAICS MRPL54 PDHB MTX2 NDUFB7 MTFP1 LIG3 AP2M1 TIMM17B HK1 KIAA2013 MRPL52 COQ8A GCDH OCIAD1 MRPS31 PDK1 RPL34 LYRM4 ETFB CISD2 MRPL55 TPI1 MTERF4 IDH2 RAB8A NDUFAF4 NAXE ME2 GUK1 NDUFV2 EMC8 COX7C SDHB FASTKD4 NDUFAF7 FPGS POLG COX7A2L DARS2 AFG3L2 MDH2 ACSL4 RAB32 MRPS14 FASTKD3 NDUFS6 RPL4 PPTC7 MRPL3 ERAL1 DNAJA3 ARL2 DBI MTHFD2 DHRS7 VAPB NDUFS7 MRPS7 AK2 DLD RAB1B SLC25A4 RPS15A SLC25A5 EPRS1 MIX23 RPL36 MPV17 ACADVL EEF1B2 ATP5PF ACSF3 USP30 HSDL1 MTFR1 COQ9 MAVS GLUL NDUFS4 MRPL17 MOGS MECR ACOT9 ACSF2 GRSF1 BBC3 COX6A1 GANAB TUBB SNAP29 MFN1 ATP5MK FDXR GFM1 SPNS1 NIF3L1 TMBIM6 RPS3 CHCHD4 MRPL37 ATP6V1A DNM1L HDDC2 PIN4 BCKDHA MRPS33 ADCK1 ENDOG LACTB2 GK2 ALDH7A1 RPS6KA3 PDHA1 DNAJC11 BCKDHB PRDX1 ATP5IF1 NDUFA3 HTRA2 RALA ACOT13 COX4I1 PXMP2 TIMM22 SLC30A9 RMDN3 RDH13 ABCF2 ATP5PO FTL SPCS2 TIMM21 MRPS11 ATPAF2 TFB2M SPG7 DHX30 MRPL32 PCCB HSD17B8 DNLZ NDUFS1 LSS MRPS27 DNMT1 RPL18 GLS MGST3 CS YARS2 NOA1 ECSIT OXSM NT5DC2 GHITM HACD3 FAM162A SCP2 PARK7 STOML2 ROMO1 ESYT1 RACK1 SSR4 GLOD4 UQCRQ BAX DCAKD SFXN4 MAPK1 LAMTOR3 ETFDH RAB5C ALDH4A1 QSOX2 TWNK ALDH1B1 SLC25A13 NME3 GDPD1 MRPL40 CARS2 SPRYD4 PCMT1 ALDH2 GRPEL1 SLC25A32 NDUFS3 CHCHD1 MRPS5 CLUH STX17 RAB10 DDOST KARS1 LAMC1 UQCC1 FASTKD5 NME1 KGD4 CARD19 FKBP2 YWHAZ QTRT2 MRPS34 DHRS7B MRPL22 TMEM177 TIMM10B BCS1L SLC27A3 TTC19 HSPD1 NDUFB1 ETF1 MRPL19 MRPL50 TOMM6 PDP1 MTG1 MICU2 ETHE1 SCO2 HSPA5 PRKCA KIAA1191 MMAB GTPBP6 MTIF2 PRDX5 TRIAP1 COA5 SND1 TRMU AUH MIMS1 ATAD1 GAPDH GM2A ISCU LYPLA1 FASTKD1 GCAT MRPL43 SLC9A6 NDUFA7 METTL15 CBR4 CLIC1 FIS1 RIDA VWA8 POLRMT UQCRC1 RPL10A COA3 MTX3 DNAJC19 COX6C FLVCR1 POR PDK2 COX20 NIPSNAP3A COA4 SLC25A6 MCEE ASAH1 DMAC2L CPOX ISOC2 AGK SOD2 SLC25A20 MRPS16 SLIRP SSBP1 PTGR3 SLC25A19 MRPL21 TRNT1 NDUFS5 CLYBL BCAT2 ACAD10 TRABD RPS9 COMTD1 DBT CLPB ATP5F1C AKT2 DMAC2 EEF1G HMGCL LMAN1 NDUFA11 ABCE1 FEN1 GTPBP10 TUFM FAHD1 CYB5R3 RPL18A RPL30 ACAD8 COX17 PPOX UQCR10 AP2B1 CHCHD6 TOMM70 LARS2 ATP5MF NDUFV1 NDUFB4 COQ8B ACAT1 MYG1 VIM COASY GNB1 CLPP SACM1L TYMS NNT SH3GLB1 CMC2 SLC25A40 TIMM17A TIMM13 RPS16 ALDH5A1 MTERF1 ACAA1 DHODH MRPL16 DECR1 SFXN3 PDHX FKBP8 RPS17 GRAMD4 FADS2 TOMM20 MTO1 MRPL14 HDHD3 RPL8 CYB5A CLTC PTCD3 RRBP1 SLC25A11 ADPRS HIGD2A NDUFB5 PTPN11 TMED9 SLC25A3 NDUFA10 PRDX2 NIPSNAP2 VAT1 SAR1A WARS2 IDE MUL1 CYB5B TMED10 GRPEL2 TEFM IDH3G LETMD1 TOMM22 PYURF MTFR1L DLAT CYCS PDE12 MRPS2 NDUFA6 VARS1 PDIA3 NDUFB8 BCKDK MRPS24 COQ7 MTHFD1L SARM1 RMDN1 SLC35F6 MRPS35 RAB35 CCDC127 SLC25A10 P4HA1 ATIC SDHAF2 PARP1 ANXA6 ECHS1 CHCHD5 MRPL2 TFB1M COX19 MTRES1 COQ6 RAP1B CRYZ RPL3 COX5B SLC25A22 ETFA BLOC1S2 CALR VDAC2 PLGRKT TFAM TARS2 TXNDC12 PPIB ARL8B LIPT2 PGAM5 ECH1 MRPL38 GUF1 LRPPRC PDPR NDUFA2 TMEM256 PNPO RUVBL2 PGRMC2 RPUSD3 ARMCX3 SHMT2 TRMT10C MRPL49 FARS2 PC VDAC3 RARS2 PDF MRPS9 CANX PNPLA8 APOOL HSD17B10 GPD2 MRPL11 AK4 ARG2 CALU THNSL1 HIGD1A ACOT7 GTPBP3 SLC25A24 RPL23 PISD CLPX MRM3 AIFM1 FKBP4 GCSH MYCBP RPS13 DNAJA1 MRPL35 HK2 SFXN1 MRPS12 RPN2 BCL2L13 PYCR1 NDUFA9 ABCB7 HMGCS1 MIPEP PMPCB IDH3B GFM2 CCT6A SLC25A12 MRPL34 HNRNPK ACSL1 UQCC4 MRPS10 TDRKH FKBP11 RHOT1 IVD PCBD2 COX7A2 ABHD16A PDSS2 DOCK7 HSP90B1 HCCS ACLY RCC1L MIGA1 COX15 ANXA1 RPS18 TST MTCH1 RCN2 CYC1 MRPL57 DGLUCY L2HGDH ACAA2 RPL32 TXNRD2 PKM CMC1 ACADM PITRM1 SCO1 NDUFA13 SDHAF3 ATP5F1B TECR SLC27A2 SUCLG1 ATPAF1 DIABLO MPV17L2 MYH10 SCCPDH MRPL39 OPA1 MT-ATP8 COA6 DHTKD1 FXN MIMS2 NUDT9 SDHAF1 IBA57 ACO2 HEATR1 ACSL3 PTRH2 ACOT8 SDHD IARS2 RPS8 FHL1 ABCB8 NDUFAF5 PTGES2 QTRT1 MRPL42 ENO1 COMT HSDL2 HARS2 PPIF MTARC2 NUBPL PHB2 MTERF3 BOLA3 ACSS1 GADD45GIP1 ABAT C1QBP YBEY MALSU1 MRPS6 TIMM50 USP34 FADS1 UBE2N TMEM14C COQ5 TRMT61B PRDX3 BNIP3L TMEM65 SOD1 SLC44A1 PPP1CC CNPY2 NDUFB6 BAK1 LYRM7 ELAC2 VPS13A HIBCH SIRT3 FDX2 UNG UQCC2 OXCT1 SUCLA2 MMUT MRPL23 LACTB PYCR2 BPHL CPT1A TFRC GPT2 NDUFB11 TPP1 HSPA9 MRPL48 DCXR HADHA BRI3BP OCIAD2 TIMM29 RAB7A SURF1 GNG5 RARS1 CLIC4 HINT2 RPL13 IMMT MRPL53 CUTA RPL31 RHOT2 XPNPEP3 GOT2 ATP5F1A DNAJC30 PSAP GRHPR ATP13A1 TOMM5 PSMB3 RMND1 DUT ABHD10 TMX2 MCU MRPS28 CSE1L P4HB TIMCC ABCB6 HSCB PRORP MRPS23 PMPCA VARS2 HADH MTPAP ISCA1 MRPS30 PUSL1 MRPL30 MRPL47 AK3 APEX1 MRS2 FH NDUFA8 NDUFAB1 APOO TM9SF4 GATC COX6B1 ALG5 MRPL18 TRUB2 PDK3 NAPG NT5DC3 NDUFB10 SUCLG2 TOMM34 HADHB IDH3A PET117 PGK1 NSUN4 PABPC1 TRAP1 LYPLAL1 DHRS2 PCK2 PRDX4 SAMM50 AFG1L NDUFS8 MLEC YWHAH SPR SCARB2 RBFA MYO19 TMEM11 MICU1 TMEM70 NIPSNAP1 RAB11FIP5 NDUFAF2 SFXN2 EXD2 YME1L1 AKR1B1 HYOU1 AARS2 CPS1 BNIP1 ATP5PB COX5A RPUSD4 COQ3 MCUR1 TMLHE ARMC1 MRPS18A GOLPH3 YWHAE TMTC3 OSGEPL1 CISD3 ABCD3 OGDH RHOA UBA1 RPL5 KYAT3 FECH MTIF3 CCDC90B SIRT5 TIMMDC1 PCCA ALDH9A1 RTN4IP1 ACADS BSG KIF1A LETM1 NDUFV3 HAX1 HAGH NLN SLC25A15 COX11 MRPL27 ABCB10 DAP3 EMC2 ALDH3A2 PPA2 RAB11B QRSL1 AASS NME6 SDR39U1 OXA1L RPL6 NDUFA5 ATAD3B TIMM8A SLC35E1 OAT FOXRED1 RAB21 PARS2 ECI2 RPL7 HIBADH UQCRC2 GMFB TAMM41 USP9X ATP5ME MCCC2 MRPL58 TXN2 HDHD5 PNPT1 GLDC MRPL51 CDIPT METTL17 MFN2 MRPL10 ECHDC1 ACAD11 MARS2 TOMM40 ACP6 MYL6 GLRX5 FKBP10 EEF2 LRRC59 CCDC51 MACROD1 EXOG NLRX1 NARS2 PRDX6 MTHFD1 MRPL1 ISCA2 RPS14 ATP5F1D MTX1 SMIM12 ACAD9 MRPL41 HEBP1 PRXL2A MRPL9 POLDIP2 BLOC1S1 YWHAQ LAP3 MT-CO2 ALDH6A1 TMX1 TOP1 AKR7A2 MRPL28 FASTKD2 TIMM8B COA7 GDAP1 GSR MRPS25 SLC25A1 CCT7 FLAD1 NDUFA12 TSFM PREPL DNAJC5 MPC2 MRRF NDUFB9 ACOT2 NIT2 MRPS21 PET100 ARMC10 MTRF1L MRPL15 MRPL13 RPS19 MCUB TACO1 CDK5RAP1 MRPL46 UQCRH IDH1 PHB1 RPLP2 DDX28 MYH9 COXFA4 NDUFB3 CISD1 FDX1 LYRM2 POLG2 MRPS18C SLC25A21 TMEM126A ATP5MG LONP1 MRPL20 ACADSB RPL35A TIMM44 HSPE1 TRMT5 OPA3 SDHC CYB5R1 CPT2 FTH1 NFS1 RAI14 MCAT SRPRB MLYCD ALDH18A1 MRPS15 MRPL33 ACTN1 SUPV3L1
Column: mbc-33-ar29-s004.xlsx-Data-Table_S2_LFQ_isolated_mitochondria
Caption: Click here for additional data file

Genes (165): NDUFS6 GAPDH CCT7 AGK TFAM HSPA5 SLC25A1 MRPS33 TIMM50 MCU PDHB EEF1B2 MRPS14 MYH9 MRPS15 NDUFS7 PRDX3 PRDX1 MRPL19 ATP5PF GRSF1 RPL30 NDUFS2 MYCBP RCN2 PPIF OAT ATP5F1A MRPS34 ATP5MG PNPT1 MRPS2 SLIRP MRPL44 ARG1 EEF2 CALU MRPS22 RPL8 EEF1G MRPL18 TIMM9 MRPL22 MRPS6 SFXN1 CANX DLST MRPL47 CHCHD3 MRPL13 MRPL21 COX5B ATP5PD RPL7 MRPL43 CYC1 YWHAE ATP5F1B PHB1 ATP5PB NDUFB4 STOML2 MRPS31 MRPS16 MRPS27 NDUFV2 DAP3 VDAC3 MRPS35 HSPA9 ATP5F1C AIFM1 NDUFA12 UQCRC1 RPL13 NDUFB10 RPLP2 MRPL15 COX5A NDUFB8 MRPS25 DHX30 PTCD3 PPIB MTX2 UQCRB NDUFA8 HK1 VARS1 MYL6 HSD17B10 SLC25A3 COX15 ENO1 C1QBP NDUFA9 RPS13 CCT6A UQCRC2 HNRNPK PDHX NDUFS5 DLAT MRPL39 MRPL46 MDH2 PDHA1 NDUFA5 ERAL1 MRPS26 VDAC2 ATP5F1D MRPL23 MRPS28 MTHFD1L MTPAP MRPL3 TUFM RPS9 VIM NDUFA7 VDAC1 MRPL34 NDUFS1 MRPL11 ACAT1 NDUFA6 COX7A2 NDUFS3 MRPS23 HSPD1 MRPS21 TOMM22 LRRC59 IMMT HSP90AB1 MRPS7 PHB2 ATP5PO MRPL12 LRPPRC PGAM5 RPS8 SCO2 MRM3 SLC25A13 MRPL38 PARP1 ALDH18A1 GPD2 RPL4 HSPA8 MT-CO2 NDUFV1 MRPS9 RPL3 MRPL48 NDUFA3 COX4I1 MRPS18B SLC25A5 SUPV3L1 SLC25A11 PRDX2 MYH10
Column: mbc-33-ar29-s003.xlsx-OCIAD2_SILAC-Table_S1_SILAC_analysis_of_FLAG-OCIAD2
Caption: Click here for additional data file

Paper: PMC9250361
